Paper: PMC6288010
Source: Rummagene, which extracts columns of genes from supplementary tables. Genes are given as human symbols even where the study used another organism, and not in the table's order.

Column: v1.xml-Table_3-Gene_name
Genes (17): CDK5, RASGRP4, MYH6, GRN, BRDT, HABP2, STAB2, SPECC1L, SS18L1, NR1I2, JUP, PDIA4, GFAP, ARPC1A, TES, PBXIP1, MEF2A
